Paper: PMC3600027 (part 2 of 3)
Source: Rummagene, which extracts columns of genes from supplementary tables. Genes are given as human symbols even where the study used another organism, and not in the table's order.

Column: 1471-2164-14-165-S3.xls-Insertions-Upstream_Gene_1
Caption: insertion, chromosomal translocations or inversions were observed in 8% of all mate pairs (range **3**)  Additional file 3Rearrangements detected in mate pair sequencing  Click here for file
Genes (1049): MEDAG, PBOV1, FSTL1, BASP1, ANKRD10, AGO1, C2orf42, ZMAT1, SUN3, CHMP4B, CD2, CNR1, KLF6, SVIP, PLET1, SRGAP3, CAMK2B, SELL, CAPZA3, RCAN2, DTNA, ACAT1, SKP2, TENM4, ITPRID2, CTAGE1, HELB, CCDC70, CLDN8, CAPN13, PUM3, KBTBD8, RGCC, BCLAF1, CFAP300, KIAA0232, STAU1, SYK, EGR4, LAMA4, A2ML1, SPAG6, OTX1, PSMA1, AUTS2, CALB1, PAX9, POT1, STX11, DLG2, SLC25A28, NDEL1, EXOC4, ARHGAP25, GOLT1A, C4orf33, RNF148, CA8, SETBP1, RNF185, ZNF354A, LRRC30, KIF16B, IQCJ, IFTAP, KIF4B, NHLRC2, BTBD3, GLO1, PRB2, TM9SF3, DNAJB9, GATA3, TRIQK, BHLHE41, GRPR, IGFBP3, ERICH1, APOBEC4, RAC2, KRTAP21-1, DNAJC5B, C2CD5, PALM2AKAP2, GNAS, CHST9, DUSP29, RPGRIP1L, GSDMC, AEBP2, PCDH18, STK24, PIK3CB, TNFSF8, NCALD, GRK3, CYP7B1, CRH, SERPIND1, TDRD3, IL33R, HBS1L, CCNE2, EHF, MFAP5, UTRN, CDK6, REG3A, SNX16, IYD, INPP5F, THNSL1, LARP4, FZD8, CHMP4C, NARS2, BRD4, MAL2, HNF4G, NDFIP2, SNRNP27, AGA, AADAT, LRRC28, OPRM1, PRELID3A, HIVEP3, ACBD6, CNTN1, REN, IRF2, GPR12, AIF1, PSAT1, UBL3, NAT1, PCBD1, NEDD9, RFXAP, LEPROT, MYSM1, TMSB10, PROZ, SPATA16, MAP7D2, FAM3D, MTSS1, DIAPH3, ACSS3, ANKRD45, HNRNPU, CAVIN2, RNASEL, GBE1, MAMDC2, DMD, ATG4C, BCL11B, PENK, TBL1XR1, HSPA13, TTC29, LAMA2, C1orf50, LRRC4C, ART3, BMP2, TLE4, NPBWR1, GABRG2, COX7C, OTUD1, CEP162, MTRF1L, RAB18, RIPOR2, PPP1R3A, NCAM2, TYW3, TMEM74, NXPH2, MDFIC, ZDHHC14, KCNV1, ECT2, GHRH, CSPP1, GNL1, VPS50, TMEM17, PODXL, GABARAPL1, CDC37L1, OXNAD1, CHRNA1, CLVS2, PIP4K2A, SLAIN1, DCAF13, DHX29, C11orf52, QRSL1, PCSK9, TPK1, LRTM2, ABRA, ARHGAP15, SMYD2, APP, C6orf58, GPC5, OXSM, ZSCAN20, SNTG1, PEX2, RC3H1, PGR, SDC2, MC4R, CXXC4, SOX9, YARS1, MOCOS, NDUFS5, TRPC6, ARHGAP12, UST, JAK1, TRA2B, DOK1, ZP1, SULF2, FAM124A, FAM47B, DHX35, RCBTB2, C12orf75, LMOD3, C3orf38, PSME4, CAND1, TFG, LGALSL, ZFP64, SLC6A5, ESR1, DDX60L, ZBTB8B, APBA1, RAB2A, CAMKMT, RB1CC1, RWDD3, CD36, SWAP70, PSMD6, EDN2, TMCO5A, RIPK2, SLC2A10, GCLC, SCML4, IRX6, PGM1, MGST1, GABPA, CCN2, MFHAS1, FBXO48, SERPINH1, ZMYND11, IL20RB, CTBP2, TAS2R16, PCDH8, PTPRT, USP13, NIPAL2, C1orf94, DMRT2, DNASE2B, ABL2, RSPRY1, YTHDC2, NPVF, RAP2C, MTBP, LIN7C, CHST2, PTF1A, ATG16L2, NRP1, EXT2, PABPC4L, RSU1, N4BP2L2, RP1, VANGL2, GGH, FGF14, TUBGCP3, PRRC1, INPP1, ITGA1, DOCK9, TTC32, TMX1, ST3GAL1, UCHL1, TXNL4A, CHL1, KIAA1328, GNG4, BBS9, PHC2, DCD, TMEM71, TIMP3, CMTR2, NSMAF, ZBTB24, IDI1, REEP1, RAMP3, APOLD1, DCAF15, CLEC2B, CYRIA, KLHL42, EDEM1, ZNF407, ANGPT1, HRH4, ZBTB41, NELL1, HHLA1, NTRK2, GALNTL5, PTPRD, ITGB1BP1, CORO6, CNTF, CLEC4E, EXT1, PHLDB3, GATB, EVX1, DUSP5, TNFSF13B, OPTC, SRD5A2, MITF, BTF3L4, IL7, SLC22A16, GRIN2B, NYAP2, CDKL4, ZNF804A, BEND3, CYP26B1, KCNK16, TMEM123, ZBTB39, TAX1BP1, GPR137B, CAV1, SORCS1, DDX10, FOSL2, PDE6H, ADAT1, BARX2, WDPCP, CD5L, LRP4, SESN3, MRPS28, TFAP2B, MRPL32, HPN, MTRR, SLC39A12, LRMDA, MIER1, CHD7, GHSR, CLNS1A, GREM2, CFAP61, SLC32A1, PCDH9, BSDC1, NRBF2, B3GALT2, TMTC2, LPP, HHAT, SLC6A1, PDP1, VWC2, RAB11FIP5, FABP5, GRIK3, ATG5, PBX1, NFIA, ZNF136, NRIP1, XPOT, AGO4, IPO8, PSMA2, OR13J1, OSTM1, PRDX1, DHRS7C, SSPN, GNAQ, KLHL6, TRMT10C, DTWD2, SIM1, SLC25A37, TUSC1, LYRM4, CTNND2, C1orf116, LPAR6, MAN1A1, RAB3IP, URI1, DOK5, GALNT14, ERP27, TMTC4, TRIM35, NT5C1B, USP25, LARP4B, NMUR2, FRRS1L, SETD6, ARMC3, ASPNAT, CPXCR1, YAP1, TPRG1, VWDE, LMO1, THRB, UNC5D, DCLK1, AK2, PAPPA2, PICALM, IGSF10, CCDC91, MMP8, MBOAT2, JAG1, USP1, CDH8, NETO1, FOXF2, KLHDC4, PDSS2, FBXO32, SCN7A, PACC1, FZD9, RAD52, BCKDHB, SLC16A7, CHD6, CRB1, GPD1L, ENY2, DSC3, KDM4A, SPATA6, FGFR2, CHRAC1, FBXL3, VPS41, PHOX2A, CDC123, KLF4, ZNF516, PRLR, NXPH1, PSMG1, NHLRC3, MSH6, SELE, PCDH7, FGL1, EDN1, QRFPR, SERINC3, R3HCC1L, PDIA6, ITSN2, MBOAT1, LRRC69, CTSO, ZEB1, B4GALT4, EYA1, WFDC12, AK5, ISL1, UGCG, ATP10D, GRIK4, POM121L12, PDE10A, FGGY, SLC25A5, MEX3C, ADGRL1, LAPTM4B, PCCB, NXPE2, KLF12, SLC9A9, ADAM23, BMX, FAM170A, SOS1, TMEM53, EIPR1, DERL1, RGMB, CDH2, OPRK1, IAH1, TXNDC5, ANGEL2, SPAG17, MFSD6L, NDRG1, DKK1, PRMT9, ACTN1, DACH1, PTGS2, KLF5, CD274, CCDC170, FZD1, SLC25A42, C4orf50, RHOU, CDC42EP3, VAPA, SEL1L, HMGB3, ZNF827, IFNB1, ASAH1, OR7A17, SOX7, RERGL, AASDHPPT, DMRTA2, SETD5, MATCAP2, INSC, MPP7, MTCL1, KCNF1, CD207, CCDC85C, ADGRL2, DCUN1D1, HTR5A, CPXM2, NDUFS6, AKT3, ANKRD7, IER3IP1, CITED2, INO80C, SDC4, SBSPON, GJA1, CYP1B1, ANGPTL3, SCMH1, LMNTD1, CARD18, MACIR, TGM2, SNX18, ALKBH8, SPAG16, LRRK2, SLC26A5, RNF19B, NPY, IMPG1, MXRA5, SORCS3, EPHA5, DCSTAMP, DAZL, KALRN, CLDN12, GSG1, CDKN2B, OXGR1, FAM177B, CD163, SYNDIG1, RANBP3L, KNCN, LMO3, DIPK2A, MMP16, PLCH1, WDR7, FLI1, TENT5A, ERO1B, APAF1, ZNF521, ENPP5, ETAA1, PDE7A, LAMP3, OLIG3, NEK7, MLLT10, SEMA3D, SEMA3E, TMEM212, KLF2, EMCN, ERRFI1, KRABD3, C8orf34, NDUFA9, MYO16, IGFN1, MECOM, SNX19, ALLC, OGG1, CTSC, PCDH17, TNFAIP3, DNAH5, ZFAND5, RNF113B, RNF144A, SHISA9, SEMA6A, C11orf87, IL10RB, SH2D1A, SUMF1, ADAMTS9, SPRY2, KCNJ2, SPX, URB2, ZBTB20, CCDC112, NUS1, HIVEP2, SLC28A3, GFI1, PARP1, KCNK9, ADGRV1, PDE4B, HGF, SOX5, CLDN11, EPS8, GPC4, PNISR, SLITRK1, PMCH, TMEM158, FOXD2, ELFN1, C7, GIP, PM20D2, ERG, GLUD2, MEF2C, ASPH, SKIDA1, PPP1R2C, CARMIL1, ACADS, THEMIS, KHDRBS3, ADGRE2, NDUFAF6, LDAH, TBC1D5, PPP1R3B, DLAT, OLFML1, MRPS33, PAIP2B, ATP8B1, KLHL31, AKAP7, BMI1, SOX4, A1CF, SLC35G2, KCNU1, ARL14EP, SLC17A2, CLDN19, SNX10, ANGPTL1, PITRM1, MOB3C, CHKA, PLS1, LEPR, COL9A1, ARHGAP20, LRATD2, TRPS1, UQCRB, PMAIP1, MCM5, TPR, TBC1D19, GKN1, NOBOX, DNAJB4, AGMO, CDC14C, ADGRG4, MMP2, TRIM62, PAQR6, RBM33, DHX36, NUGGC, DDX60, SLC2A1, TMEM273, POLE4, IL12A, GRIA4, PSMG4, LRRN3, SRBD1, LETM1, MFSD1, CDH1, ZNF326, CLPB, NEMP2, SLC8A1, TPCN2, ADAM2, SPHKAP, FOXC1, SASH1, LURAP1L, MOSPD2, DCBLD1, UBE2V2, TCP11L2, ERCC6L2, PLCXD2, B3GAT2, SMIM21, CDKAL1, APCDD1L, TCF4, TFDP3, WIPF1, CDKN1B, NKX6-1, KRAS, METTL25B, RP9, PTHLH, CYLC2, STYK1, FEZ2, MAP4K3, IRX3, PREX2, DNAJB1, LTV1, RGS18, CELF4, FAM9B, PCLO, E2F3, PNPT1, C1orf198, CCDC85A, SEPHS1, STRAP, PELO, HPS3, ASXL3, SLC10A2, P2RY1, TRPA1, CCSER2, FAM133B, UPP1, TRHDE, DTHD1, CENPW, AGTR2, FIGN, CENPF, MID1IP1, CD82, RUNX1T1, VPS26C, COL14A1, SPRED2, SUGCT, ANKEF1, RORA, PIEZO2, FASLG, ZFPM2, MAT1A, AK9, MTX2, BRWD3, DCBLD2, TIPARP, MRPL37, SLK, TSC22D1, ELAC1, PHF20L1, ESRRG, FGFR1OP2, DDC, PRPF18, CHORDC1, ASB17, ADGRF1, ARHGEF26, RPA4, NRXN1, SLITRK6, USH2A, RPS24, COL9A2, FHIT, PTDSS1, CISD1, ZFP90, H2BC1, FGF1, TSLIG3A, FMR1NB, ATXN1, TACSTD2, TMEM18, ENOX2, ABCC4, DEPDC1, EGFR, CHMP1B, ERVFRD-1, BLNK, ECM2, IER5, ALOX5AP, CDCA7L, GPR52, ETNK1, BEND4, MPLKIP, PHLPP1, CHIT1, ZNF518A, TNN, ANKH, TBX3, TRRAP, KIF2B, COG6, AGO2, GSAP, LY75, PEX5L, ST13, FER1L6, TRIB1, EFHD1, BTC, ZDHHC6, GPR75, KCTD10, CEP192, SYPL1, GNAI1, CARNMT1, FBXL4, PLEKHB1, ADCY8, TXLNB, ZNF704, TRIB2, LBR, CREM, CUL1, ARGLU1, LYPLAL1, C8B, PIWIL4, TARP, ADGRE3, HDGFL1, CCNB3, RBM24, SMPD3, TWF1, ASCC3, POU3F1, PTPRZ1, LRP12, DST, VDR, FCHSD2, PXDN, TMEM135, ARPP21, CSF3R, ZPLD1, NCOA2, FYB2, OR1B1, TENT4A, OBI1, C1QTNF3, ZNF318, BEND5, CIRSR, OTOL1, PTH, CITED1, FCAMR, POU5F1B, SSRP1, LARGE1, VSTM2A, ACTR3B, OR7A10, L1TD1, C21orf91, ZNF333, LMO4, GUCA2A, TUB, RBSN, CELF2, SEC61G, GSDME, NDP, ZNF648, GCFC2, UBE2W, TPD52, BHLHE40, SCHIP1, CD83, PDCL3, RTP4, AFAP1L2, DNAJC1, NALCN, NAMPT, GNA14, CD34, UROC1, MBNL3, ICA1, CCDC3, CFAP20DC, THAP12, ANXA1, TRDN, PHF14, CHRM4, SLC7A14, HAPSTR1, KCNC3, CYYR1, PPP1R14C, HERC4, JRKL, TGFB2, RGS17, HUS1B, AP3M1, PRDM14, SNTG2, SCN5A, RGPD3, TMEM196, SYT4, ADRA2A, LRRTM1, EIF3E, ACTA1, TMEM200C, DAOA, CNTN5, MEIS1, PGK2, VTCN1, MAF, PRRX1, CFAP418, TSPYL5, YKT6, ACTRT1, C5orf22, C6, SH2D4B, MAS1, ODAD2, RAD18, NEBL, DEPP1, DNAJC5G, PREP, TCIM, ATP6V1G3, CYP46A1, TRUB1, PAK2, DCP1B, YTHDF3, MTM1

Column: 1471-2164-14-165-S3.xls-Insertions-Downstream_Gene_1
Caption: insertion, chromosomal translocations or inversions were observed in 8% of all mate pairs (range **3**)  Additional file 3Rearrangements detected in mate pair sequencing  Click here for file
Genes (1041): SCML4, IRS2, RBBP8, ZBTB10, LRRC32, FH, SLAMF6, ARPP19, KALRN, MMP2, LIMK2, BCOR, ZNF467, ARHGAP28, MSANTD4, EPAS1, IRX3, LRRC3B, PPP3CA, ACYP2, KIAA1614, ZBTB8A, FOXC1, MKX, MEIS1, TP53I11, DAGLB, ZC3H12C, TAB2, PRDM1, SLC10A2, SPR, LYPLAL1, EVL, PPP1R16B, TOM1L1, FHIP2A, PHC1, ATP2B4, TP63, KCNMB2, ADGRB3, PERP, GPR52, H2AC1, LHFPL4, IAH1, TSPYL5, ARAP1, NFXL1, TNKS, CAND1, UMPS, SACK1A, E2F3, AOAH, GPR149, TENT5A, CDH20, RIMS2, RIMKLB, INSIG1, IDI2, SLC6A4, GHITM, SLC1A1, STRN, PDE1A, MC4R, TMEM45B, MCM10, CFAP90, SHH, BTBD3, HS6ST2, HECW1, TNR, ACTL7B, CIMIP5, SCEL, PYROXD2, FAM114A2, CLVS1, NSMCE4A, SDF2, EPM2A, GPR158, USP45, TNFSF18, GFPT1, CAPN14, TCEAL2, AKAP7, NDUFV2, TMEM106B, CMPK2, TFEC, PRRC1, ADA, NMBR, ATG4C, MZT1, DENND1B, NKAPD1, NFIB, GLRB, BEND6, OTUD1, USP25, TNS3, SLC7A5, CEP78, TAC3, SI, TRIQK, TADA3, DNTT, COLGALT2, ITPKB, NALCN, GOLT1A, CNKSR3, PTCH1, ADCY8, AKAP8, GJD4, ORC5, PRDM9, DIXDC1, NEMP2, STK33, GRM5, ARG1, RGS16, FTMT, TTC14, ASAP2, TMEM126B, LHX2, SYS1, ANGPTL5, NPC1L1, USP1, PRG3, ADIG, TRPS1, CFAP53, IMPG2, PTF1A, PMP2, PDE3A, ASPRV1, TG, HDGF, CD99L2, SS18, ENPP2, NPBWR1, KDM3A, SRSF6, ITGB6, TMEM161A, LRP12, MYEOV, SATB1, MPP7, SHISA3, KCNQ3, KLRD1, PTGR3, VSTM2A, TSLIG3B, SLCO1C1, BCL7B, CFAP144, SLC45A1, BMPER, METTL21C, AGK, VOPP1, CYP2J2, FUNDC1, C6, TERF1, SLITRK1, RCL1, NCAM1, ARHGAP36, BDNF, ELAVL4, NAALADL2, GRM3, SOX11, GUCY1A2, TPGS2, FOXN2, IGF1, CHRNA2, CIBAR1, ZEB2, LRRC1, PKN2, CCDC169, NELL2, CUTC, CALR3, PDGFC, ABCB10, SOBP, PELO, HAS2, IL20RB, PROKR1, RALGPS2, ZFP69B, CEP76, ASB9, FBXL7, NDUFB4, NMRK1, ASCC3, RERG, NFE2L3, GNAI1, PCID2, DAZL, AADACL2, NCEH1, ZBTB18, SLC6A15, RASSF3, TNFRSF21, CDH2, IRX5, PDE6H, NFIL3, NLGN1, CUL2, FOXP1, PI3, ANGPT1, MAP4K3, KIF2C, CACNB2, METTL4, MOB3C, JAKMIP1, SGCD, SERP2, TYW2, GSG1, CD34, WDFY3, SLC14A2, SMC2, DISP1, CHRM3, ANXA5, BCL2, MAGEB16, MBL2, SLITRK6, IDO1, PDE2A, PREX1, ARRDC3, PKIA, RANBP3L, TRIM62, NELFCD, ZNF575, ALX4, SLC6A14, RIMS1, SLC35D1, ATP6V1B1, SOX14, CAPN7, CNTNAP2, IBTK, KRTAP8-1, TM2D1, ZSCAN20, YAE1, RLN3, KMT2C, AAMDC, TMEM68, RPL22L1, ASAP1, SULF1, RBM20, RALYL, PSD3, ARV1, XPNPEP1, GUCA2B, STXBP5, SRC, BARHL2, C2CD4A, SCARB2, MDFIC, DPP6, SST, MAP3K5, DCAF12L2, GLUL, LRATD2, GRIK3, TSPAN12, ID4, C8B, BPNT2, JUN, ISX, PID1, CCNK, NUDCD3, NCOA1, SLC5A9, CYP1B1, AICDA, OGFRL1, ST6GALNAC3, RCHY1, RFX3, CYCS, POU5F1B, BLNK, CPQ, DOCK9, STEEP1, ZC3H12A, FHIT, MATN3, PDIA4, SAMSN1, GPAM, GPR50, LRP4, IGSF11, GALNT7, GAS6, USP12, LARGE1, DIAPH3, NOCT, USP26, AGO3, CACNA1E, CHODL, ADM, POU4F1, KCNT2, AFF2, CD247, H1-1, ATM, PTPRC, RASA1, ARFGAP2, NCALD, SNRPB2, SYNE1, LUZP2, STK17A, NR5A2, FRMD6, UBAC2, ZNF23, LDLRAD4, CCDC42, GJB5, RTL4, ETNK1, COMMD3, ACO1, EFEMP1, LRRC4C, KLHL29, THUMPD3, PXDC1, GPR141, ETV6, B3GALT1, PLEKHA2, HARBI1, TSHZ2, EMP1, KLHL7, BUD13, PLLP, WFS1, TMEM178A, ABCF1, MAFB, ARTN, SPTLC3, KL, RAB2A, SOX5, HHIPL1, SLC13A1, NENF, CSMD3, GSDMC, EFR3A, C1D, MED13L, PLA2G4A, ADCY1, NR3C2, HAS3, DYDC1, FAM20B, OMA1, KAT6B, SCHIP1, CFAP20DC, RBM26, C11orf24, USP33, SLC35G2, PRIMPOL, PCDH10, CPA6, TLE4, SDHAF4, DCT, TSPYL6, OPRM1, RAP2A, ADI1, DTNBP1, ADGRE2, EDARADD, MDH1, BCL2L14, TBC1D14, FABP5, HSF2, PROX1, MAP10, GFRA1, AKR1A1, CYSLTR2, ATP7B, MYSM1, PLEKHA5, PDE3B, TBC1D7, TEKT2, TOX, VWA8, DERA, GNAL, COG6, TOP2B, P2RY2, PROS1, SCIN, RCVRN, NKX6-1, NCBP2, COMMD6, DLEU7, ETV5, KYNU, EVA1A, CDKN2C, CAPZA2, TBX18, TRIM55, COBLL1, SLC29A3, MOCS2, CITED2, PKDCC, STK24, PCDH7, PSAT1, PIP4K2A, ZNF397, GNAT3, RAB38, HTR1B, FRMD4B, MACC1, ATF7IP2, SMARCA1, DUSP16, UBE2U, APCDD1, PTPN12, FOXQ1, FXYD3, GLP1R, BHLHE40, TMEM109, SLC17A6, FMOD, TRPC6, FBXW7, ARHGEF7, MEMO1, GALNT17, AQP4, SPRED1, CREB5, SPEF2, EDN2, KCNN2, CLDN10, OC90, ELMOD1, FAM76B, CAPS2, ZMAT4, DIPK2A, MBNL2, MSC, ZNF516, CENPF, UPP1, GALNT1, ARHGAP18, NOTO, SPATA6L, RIN2, CFAP95, CLIC5, TMEM70, KCNS2, TM9SF2, NDUFAF6, ZNF362, EDNRA, FEZF1, ARMC3, RABGAP1L, MUCL1, FAM221A, NKX3-1, ATOH7, TSPAN11, PCYOX1, CRPPA, LRRTM1, C7orf33, EXD2, RAPGEF5, KIRREL1, OPCML, ATF7IP, SAMD9, CENPC, NR3C1, COL8A1, GGH, RAD51AP2, ADAMTS9, HRH1, AKR1E2, HAUS3, NRSN1, EFNB2, GPR6, PTBP2, KRTAP24-1, MMP7, SLC1A3, HSD17B3, PDE4B, CBLN4, DLG5, GAP43, TMEM79, AK2, PHLDB2, PCMTD1, KLHL24, SLC25A26, SPATA17, SERTAD2, GSDME, LMO4, LLPH, CDH7, FAM181B, LRATD1, CNTN5, BIRC3, FEM1C, PKHD1, TMEM74, GRIA4, C1orf53, PRPF18, CST7, FLRT2, DLGAP2, FOXL2, CLTRN, NKAIN2, CDKL4, ADGRB1, CDH5, LRGUK, EBAG9, OSGIN2, PCDH18, DYSF, IFNGR2, TMEM64, ANGPTL3, RRS1, RSPO3, TTLL7, CRKL, APOBEC1, TRAM1, APIP, MTF2, ALCAM, TPO, MEDAG, NOC3L, CDH3, KCNJ1, GLYATL2, MAOB, NEDD4L, UBXN2B, TBX15, RERGL, HIBADH, FOXD3, BRINP2, ARHGAP12, DYRK2, PTPRG, KIF2A, SYNJ2, RALY, ZBTB8B, OPN5, GPC3, CADM2, ALDH1A1, PHOX2B, MYO16, KCNJ13, TNFAIP8, EVC, RRAGC, AVPR1A, SOX6, ATF2, FKBP4, RDH10, HRCT1, ACOT11, SOX9, PTPRK, TEX26, DNAJC1, TMEM106C, ITGA2, ZNF44, MYC, TECTA, MEF2A, ATP1B1, CC2D1B, CCNG1, GPR18, UBE2D1, KPNA7, INTS13, SMARCA2, TSEN15, DYNLT5, KCTD18, ITPR2, YBX3, SEMA4F, MEX3C, SLC17A4, METTL18, ZNFX1, SOAT1, RAI14, RASD2, MTBP, DLAT, CLEC12A, ZC3HC1, FAM47A, OLFM4, ZHX2, MYB, SLC44A5, DCDC1, OXR1, CDH18, PLCZ1, PAPPA, API5, INHBA, LIMD1, PRKX, TEX38, PCDH20, PALLD, ZPBP, MRM2, C10orf71, ATP6V1G3, ITGB1BP1, DNAAF10, NXPH1, SCN11A, ANO5, FAR2, RPL31, LAMP3, DTNA, RAB4A, GOLPH3, KLF12, ADRB1, IRS1, EFCAB5, ABCC10, PTHLH, C18orf21, DAOA, PCOLCE2, NUAK1, TNFRSF11B, MCF2L2, PLB1, ZFAT, GALNT8, PTPN3, GPRC5D, MISO1, FAR1, PIK3R5, SH3BGRL, ELAPOR2, ANKRD30A, GPALPP1, SIX3, RIPK2, PTGFRN, NUDT12, ASB3, BAMBI, C1orf105, SLC25A27, TSPAN18, SHROOM4, PTPRO, TUG1, IL17F, KLHL20, MMAB, CTPS2, TET2, CCDC66, PDZRN4, FBXO15, PCDH9, GARIN6, CNOT2, GPR155, MOGAT2, ARHGEF26, C1orf116, ZNF217, NAT1, PIK3AP1, MROH9, SLC39A11, TMEM170B, BRWD1, RGS1, RNGTT, SSPN, SEZ6L, KIAA1755, TMEM39A, SERPINE3, RRM2B, DCC, AMFR, C10orf67, PLPP1, RORB, SEC23IP, ZBTB7C, SOX4, BMP10, ARMC1, IDS, PRL, PLCL2, SEC63, GPR143, MED21, CYB5R2, CHRAC1, CMTM8, DRC8, PLAGL1, NWD2, CYP39A1, EPC1, NUS1, LAMA2, LMNTD1, MTDH, BFSP2, CNOT1, COL22A1, DMRTA1, ZNF277, CD164, KCNMA1, BARD1, KLF6, CADM1, PLEKHF2, MSRB2, MAN1A2, CAPNS2, GDF6, HEBP2, DSC1, RSPO2, HGF, SHOX2, PCNP, CLXN, AK9, PNOC, PLEKHH2, MYO3A, ZC3H15, SNAP25, INSM1, PTDSS1, RCOR3, RFPL4B, CCDC59, PLEKHG1, IRX4, VRK2, NR2E1, FAM8A1, CHST15, MTNR1B, CTSC, NAB1, TRDMT1, FAM234B, ADAT2, LANCL2, PCLO, VWC2L, SLC30A10, CWC15, GPATCH2, MTERF1, DDX47, ZNF521, LDHB, QKI, SLC10A7, ATF1, ALG5, CDC14C, ASAH1, KCND2, BRS3, SUCLG2, OR7C2, PLXNA4, TBC1D32, TAS2R16, SEC61G, FAT3, OR7A17, MRPL48, SLITRK5, PTBP3, TGIF2LX, CNTN6, HMGB4, DNAJC5B, LMX1A, FGF14, NAMPT, ADAMTS1, OTULINL, CELF2, TAX1BP1, POU2AF2, P2RY6, GRIA3, LRRTM4, CYTH4, KLHL38, KARS1, RUNX1T1, DAAM2, PALM2AKAP2, GRHL2, SEMA3A, TNFAIP3, C1orf50, TRHR, RPL5, KCNJ6, FAM135B, NAPSA, KIAA1217, KLF9, RCAN2, SNX16, EGFR, RPL30, EIF3H, RAP2B, SLA, PKP1, EYA2, AGTPBP1, RIMOC1, ATP6V1H, FZD1, TLE1, AMD1, NAT8, GRIK2, GNG5, IL18R1, GABRR2, ECHDC3, IFNW1, LMO1, CDH11, BRDT, PTK2, TAFA1, TXNL1, ERCC4, ARAP2, SETD4, OPRK1, UGP2, PLOD2, STRAP, GALNT2, PFKFB2, COBL, TM4SF18, SRP9, CEP85L, ZNF703, STX16, RFX4, IL12A, PLPP3, MACF1, MOXD1, HIKESHI, IPPK, GEM, ESM1, RASEF, IGF2R, VIT, UCN, TYRP1, B4GALNT2, GHSR, BOD1L2, RIMKLA, SPRY2, YTHDF3, C11orf87, SCGN, OR7C1, DENND3, ASPH, FAXC, KCMF1, ST3GAL1, AKAP8L, PPP1R3B, LIG4, RBFA, PRR20A, OR1L1, RASSF8, USP15, DGKG, YWHAQ, OSR1, STMN2, MMP1, RBM24, SVBP, CACNA1C, ETAA1, MTHFD1L, GRID1, TFAP2A, FOSL2, CAAP1, HDAC8, RIC1, CYYR1, C3orf22, MYOM1, KCNF1, HAO1, CALCR, CETN3, NTRK2, SLC35B3, FNDC5, ABHD10, CHRNA1, SEMA3D, NRN1, GRM7, DTWD2

Column: 1471-2164-14-165-S3.xls-Deletions-NameA
Caption: insertion, chromosomal translocations or inversions were observed in 8% of all mate pairs (range **3**)  Additional file 3Rearrangements detected in mate pair sequencing  Click here for file
Genes (115): MAMDC2, FOCAD, ABCB1, THSD7A, ADARB2, AMBRA1, THEMIS, CRPPA, GABRG1, XRN2, PTPRN2, PDSS1, ZNF385D, WWTR1, CAMK1D, MARCO, DNAJC8, ATP9B, EGFR, RPIA, TCF12, ZNF536, REV1, AK8, CHPT1, NUP205, RAP2A, LHFPL6, MACROH2A1, PPP2R5A, PIP4K2A, GUCY1A2, GRIA1, SPIN1, IL33R, EYA1, P3H2, ZMAT4, MAP7D3, VSTM2A, AFF3, FBXL20, NLN, TMEM132D, GRID2, EPS8, KANK2, PIAS1, AXDND1, DMD, VWC2, MOB2, GHR, SNTG2, CCDC171, ADCY8, RPL23A, LRP1B, OSBPL1A, CAB39L, C2CD2, TNFSF13B, CPA3, IQGAP3, PDE9A, GCNT1, BCL2L14, TOPBP1, LRIG1, IFT52, SCN3A, TPH2, UIMC1, PRDM2, PHF6, LARGE1, MYCT1, GALK2, PTPRO, KCNH8, CNTNAP2, NUMB, AMDHD1, RPH3AL, FHIP1A, SLIT2, NECTIN3, CLIC4, SMAD1, TARBP1, CD2AP, ITPRID1, METAP1D, GLRA3, TANC1, METTL24, SHISA9, RYR2, TCERG1L, ASMT, MAGT1, PEX3, THSD7B, KCNIP4, ZNF880, PCCA, EYS, MTAP, PIGU, SUPT6H, RERG, SLCO3A1, FREM1, FANCD2, WLS

Column: 1471-2164-14-165-S3.xls-Deletions-NameB
Caption: insertion, chromosomal translocations or inversions were observed in 8% of all mate pairs (range **3**)  Additional file 3Rearrangements detected in mate pair sequencing  Click here for file
Genes (113): ITPRID1, RPIA, CDK12, LRP1B, DMD, CEP152, CPA3, SHISA9, KLK4, PTPRN2, NUMB, GRIA1, TOPBP1, ANO1, TNFSF13B, THSD7A, ITPR2, CLIC4, MYCT1, GUCY1A2, EYA1, LRIG1, ADARB2, GALK2, PCCA, PPP2R5A, KANK2, MACROH2A1, CNTNAP2, GLRA3, VSTM2A, AMDHD1, PSMD3, EPS8, AXDND1, TANC1, NLN, LARGE1, METTL24, UIMC1, TARBP1, SNTG2, RYR2, KCNIP4, OSBPL1A, FHIP1A, PHF6, CD6, C2CD2, RAP2A, CAMK1D, RORA, CD2AP, CAB39L, ADCY8, SCN3A, TMBIM4, FAM222B, SLIT2, KCNH8, RSU1, MAGT1, WLS, SLC17A1, LHFPL6, EYS, WWTR1, SPIN1, IQGAP3, MAP7D3, ZNF536, MOB2, SLCO1A2, TCERG1L, THSD7B, SLC2A11, GHR, PIGU, SRPRB, PDSS1, NUP205, DNAJC8, AK8, SAYSD1, EGFR, CRPPA, ZNF385D, P3H2, NECTIN3, TMEM132D, PRDM2, SMAD1, PDE9A, METAP1D, WIPF2, RPH3AL, TPH2, SLCO3A1, GABRG1, XRN2, IFT52, MAMDC2, ASIC2, VWC2, ABCB1, TM4SF18, GRID2, PIAS1, CHPT1, TIAM1, PIP4K2A, ATP9B, VSTM5

Column: 1471-2164-14-165-S3.xls-Deletions-Upstream_Gene
Caption: insertion, chromosomal translocations or inversions were observed in 8% of all mate pairs (range **3**)  Additional file 3Rearrangements detected in mate pair sequencing  Click here for file
Genes (259): PDPN, PAPLN, OR10R2, CHD1, CHST1, ETV3, CDH9, SLC46A1, XCL1, MSX2, CXCR4, IGF1, MAP1LC3A, NEUROD6, ETV6, SPAG6, TRIM42, CER1, KCNA5, DPH6, DAB2, SGTB, ZNF429, MPP7, FZD4, CD83, SPC24, PSIP1, MDGA2, GNPDA2, NTF3, RAB1A, FBXO4, SALL3, TMEM182, REEP3, CDV3, NHLRC3, CBLB, SV2B, PDE6H, RFPL4B, MTNR1B, CNTN3, SHISA9, FAM170A, FSTL5, EOMES, SH3BGRL2, DAPL1, GLP1R, GRIK2, GCFC2, TIMP3, DCBLD2, MCM10, NMUR2, MS4A14, IGFBP7, EIF5B, PRKX, SALL1, GTF3C4, ZIC2, KCNK2, C4orf33, LRRC4C, EIF2S2, SORCS3, GRK1, COA6, CEP162, OSTF1, RASSF3, HAT1, OSBPL1A, ZNF621, NRIP1, LCORL, RAB3IP, CPB1, TMEM98, SYT13, SLC37A1, SMOC2, C2CD2, MAX, CDKN2B, CHRM4, OTUD4, HPGD, ZNF536, IGFBP3, DTL, ADAT2, BCL6, GYPC, SDF2, DCP1B, ZXDA, SLC36A2, MYBPC1, ACTBL2, CNOT4, GLT1D1, HNF4G, ERO1B, MTR, GJA1, ZNF644, SLC25A26, SKOR1, USP24, TSPAN8, MEOX2, XRCC5, KCNJ3, POU6F2, KCNIP4, EN1, C6orf58, XKR9, PHF14, LPIN1, RBMXL2, CFAP95, ZIC1, PPP1R21, ZMAT4, TM4SF4, CTH, FGF3, TIMCC, LLPH, TNFRSF21, NFKBIZ, RAPGEFL1, NXPH2, TF, SLC4A3, PCBP3, PIEZO2, B3GAT2, KLF4, SRRM1, NCAM2, SLC25A6, OTOL1, GK2, CCDC160, IL33R, ZBTB14, MAP2K6, AKAP17A, ST3GAL1, CYLC2, MB21D2, PLA1A, PHF3, DMRTA1, BLOC1S6, SEC61G, CDH8, PTPRO, CDC40, CDC123, EDNRB, ZWINT, ADAMTS20, TMEM18, URI1, SSPN, UFM1, TPK1, FHL1, CCDC38, KIZ, CLEC14A, CDKAL1, EIF2AK3, CTBP2, POM121L12, SLITRK2, POLR2K, MAT2B, PHYH, ATRX, APOH, PLSCR4, ABHD13, SPARCL1, SLC38A11, MRPS30, SESN3, ALCAM, EGFR, AEBP2, FLVCR1, SPHKAP, PRSS48, PKDCC, MNDA, MGST1, SLC10A2, CDADC1, HK3, TMEM156, PTHLH, KRTAP5-5, TMPRSS2, SLC26A7, TCIM, ATG4C, RAMP3, YAF2, PITX1, GABRG1, TMEFF2, SMPDL3A, RAPGEF5, MEF2D, PTAFR, PAG1, CDC14C, CHORDC1, SOAT1, SNTB1, MBNL2, GLRX3, SVIP, KCNJ2, ZNF462, ZNF610, ABCB4, COPS2, FBXO33, GLRA1, SEL1L, CPOX, SGK2, IFTAP, MAP3K7, TFPI, MCHR1, EDEM1, RERG, SLC16A7, SYNE1, ASCC3, DMD, LMO3, STON2, FBN1, REV1, SLCO5A1, SATB1, GBE1, DERL3, AASDHPPT

Column: 1471-2164-14-165-S3.xls-Deletions-Downstream_Gene
Caption: insertion, chromosomal translocations or inversions were observed in 8% of all mate pairs (range **3**)  Additional file 3Rearrangements detected in mate pair sequencing  Click here for file
Genes (272): SCN2A, EPS8, PLAAT1, ADCY1, SI, SFRP1, CRIM1, EFHB, XRCC2, NAF1, COMMD2, KCNJ16, OR6Y1, WDSUB1, TCF12, TP53INP2, SEC61G, DCANP1, SEPHS1, FLRT2, PLK2, EML4, ADAM29, SLC36A4, CD96, NR5A2, MARCHF4, CALML4, ST8SIA2, ZNF528, NTF3, COL8A1, GGACT, ZCRB1, MYBL2, ELOVL4, ST3GAL6, TGFA, PRR16, SLC25A40, SLIT2, LMO3, SMC5, ISX, EFR3A, SETDB2, LPP, AGTR1, GHR, YAE1, LANCL2, PPP2R2D, MS4A5, TBX18, HCN1, SLC25A17, ERBIN, COL6A1, ARMC3, TOX3, ZFAT, PCDH10, MSC, UBE2E2, SEC23A, FABP5, CDH6, SLC25A36, EPHA7, TNS3, STMP1, CHST1, P2RY8, DAOA, VIP, NFATC1, RERGL, PLSCR2, NR4A2, KLK4, LRFN5, ADGRB3, API5, SPACA3, BNC2, PCSK5, TPO, PRKCA, NLGN4X, HSF2, MYO16, SMC2, SPIN1, PTPRK, VSTM2A, AFF3, GNS, HACD4, GRM7, CTNNB1, DPT, FANCD2OS, ATOH1, CXCL12, SOX4, WDR4, STK26, CADM2, COG6, WIPF2, GRID2, CDIN1, ERCC4, KCTD3, ZNF536, PPP1R17, SLC13A2, BIN1, NKX2-4, TTC24, EPB41L3, GATB, FREM2, CWF19L2, SPACA9, PRDM14, SAYSD1, ANO1, DOCK6, TENM2, KAZN, ZPLD1, FAM76B, ACTL7B, REG3G, LIAT1, ASIP, CLVS2, HAL, ACO1, TMEM167A, RUNX1T1, FOXD3, GULP1, NXNL2, MED1, PTGER4, EDARADD, OGFRL1, KLHL5, RPE65, WAC, SPIN4, CACNA1C, IRF2BP2, COX7B, FHIP1A, MMAA, CEP152, NPHS2, UBASH3B, ATP5IF1, HAS2, PYHIN1, PAH, AKR1E2, CLDN1, RPS29, ITPR2, ZBTB21, DHRSX, MTAP, SLC39A10, ZNF346, ADGRL3, DLX1, SLC36A1, GAS6, DMRTA1, SPAG1, CCDC91, SYCP3, SOSTDC1, CDH11, SIPA1L2, PTGER3, ZPBP, USP25, PSMD7, CMC1, IPMK, VASH2, GABRA2, SYT9, POPDC2, ITPRID1, HNMT, CCDC54, PDE3A, MARCKS, EGFR, TAFA2, FAT3, LGR5, FUCA2, MAP7D3, STON1-GTF2A1L, POU4F1, FAM227B, HARBI1, FAM114A2, IPO5, LRP6, PROCA1, GNAL, FCRL5, SQOR, GSDMC, ANO2, LRRC4C, HPRT1, GRIK2, PUS7L, TF, VWC2, ABI1, PID1, CNOT2, FAM47A, SLC2A11, HACE1, GYG1, LRRTM4, DDO, NMUR2, CBLB, STRAP, SRPRB, PFKP, TMEM106B, PTPRO, KYNU, SORCS1, DRD1, ZNF100, LUZP2, HEATR4, SEL1L, JARID2, ACTR2, THBS2, PLPP3, PRUNE2, LONRF2, EPHA4, TRIB2, DSPP, RUNX3, ELAVL2, TMBIM4, SOX9, IL18R1, CCDC152, KBTBD8, TMEM135, RAD23B, UCMA, ARHGEF26, C1QL2, SOWAHD, HFM1, COPRS

Column: 1471-2164-14-165-S3.xls-Deletions-Upstream_Gene_1
Caption: insertion, chromosomal translocations or inversions were observed in 8% of all mate pairs (range **3**)  Additional file 3Rearrangements detected in mate pair sequencing  Click here for file
Genes (263): FLVCR1, SSPN, SNTB1, FBN1, GNPDA2, XCL1, XRCC5, NRIP1, CYLC2, MB21D2, SYNE1, CFAP54, FGF3, CLEC14A, CHD1, TMEM18, C2CD2, TMEM182, GLP1R, BLOC1S6, AEBP2, TMPRSS2, TFPI, MPP7, CXCR4, COA6, ERO1B, KCNJ2, ST3GAL1, POU6F2, HPGD, ZNF429, CDKN2B, NMUR2, KCNJ3, C1QL3, GLRX3, MRPS30, APOH, EGFR, SLC25A6, SPAG6, CD83, COPS2, RASSF3, GRK1, SOAT1, USP24, SATB1, PSMD3, SLITRK2, GK2, GBE1, LCORL, TPK1, SLCO1B1, ACTBL2, EIF2AK3, CDC40, MSX2, CPB1, MDGA2, LMO3, MED17, DMRTA1, SEC61G, GSDMA, PTAFR, KIZ, SLC37A1, PTPRO, MBNL2, SLC26A7, KCNK2, NFKBIZ, MAP1LC3A, ABCB4, REEP3, CDH8, CTH, SLC46A1, TAMM41, HNF4G, DTL, GLT1D1, SLC4A3, MAX, VSTM2A, GYPC, GRIK2, SPACA3, URI1, SMPDL3A, RFPL4B, MTR, SASH1, LRRC4C, GJA1, TGFBRAP1, FHL1, CDADC1, MGST1, ASMT, ATG4C, RAPGEF5, DCBLD2, CDC14C, SALL3, MCM10, SEL1L, CDC123, C4orf33, NHLRC3, SKOR1, IGFBP3, PCBP3, LPIN1, CBLB, OTUD4, ALCAM, DAB2, SLCO5A1, ZIC2, ELAVL2, DERL3, TIMP3, GCNT1, PTHLH, SRRM1, NXPH2, MEOX2, SLC15A3, TF, IGFBP7, NADSYN1, ETV3, PAG1, HK3, C3orf38, ADAMTS20, SALL1, OR10R2, SVIP, PAPLN, SGTB, FAM170A, CPOX, SH3BGRL2, DCP1B, FBXO4, STON2, YAF2, RAB1A, TNFRSF21, CTBP2, SHISA9, IFNGR1, BCL2L14, GLRA1, MYBPC1, TIMCC, CDV3, TM4SF4, CNTN3, EDNRB, GABRG1, TMTC1, IL33R, PHF3, SLC17A4, CDH9, HAT1, SLC25A26, REV1, PKDCC, GTF3C4, SPHKAP, TSPAN8, NEUROD6, MNDA, OTOL1, TMEFF2, PDPN, RBMXL2, ZMAT4, BCL6, DAPL1, ADCY8, PIEZO2, SLC38A11, ZNF644, IFTAP, CNOT4, TNIK, ZWINT, AASDHPPT, POM121L12, RAB3IP, PRSS48, KRTAP5-5, ZNF462, TMEM156, PPP1R21, MAT2B, B3GAT2, SV2B, ZBTB14, EDEM1, KLF4, KRTAP19-8, SPARCL1, XKR9, CFAP95, SESN3, MED1, SGK2, TRIM42, ASCC3, KCNIP4, CCDC160, KCNA5, CEP162, PLA1A, PRKX, EIF2S2, FBXO33, MTNR1B, FSTL5, ZNF880, SLC16A7, UFM1, SLC10A2, SORCS3, CHORDC1, SMOC2, PROC, DPH6, MEF2D, DMD, CCDC38, MCHR1, SOX9, LLPH, ZXDA, ZNF536, ATRX, PITX1, RAPGEFL1, GCFC2, OSTF1, RAMP3, CP, NTF3, ABHD13, PHF14, PDCL3, SPC24, MAP3K7, TRAF4, RORA, FAM168A, SLC36A2, IGF1
